Source: Rummagene, which extracts columns of genes from supplementary tables. Genes are given as human symbols even where the study used another organism, and not in the table's order.

Genes (94): UBC, USP53, TADA3, IL6R, FN1, ARG1, NDN, MT-CO2, HSP90AA1, PLCG1, PTP4A2, KDR, ATG101, PPP1R2, MCM3, CCR3, TNFAIP8, SERPINE1, YWHAE, IL6, VEGFA, IPO5, BTRC, ATG3, CDC6, CXCL5, ACKR1, VEGFB, CAV1, ADA2, MMP9, ORC4, UCHL5, PCNA, TNF, TADA1, DLD, RIDA, NOS2, HAX1, CCL2, MCM2, PTP4A1, PSMA1, MYC, MRPL58, ACOT7, THBS2, SNCA, VCAN, RAD21, CDC45, CCR4, HERC3, SHC2, HNRNPD, MCM7, TGFB1, ESR1, S100A13, CXCL6, THBS1, IL1A, ORC2, NHLRC2, CCL5, MRC1, ALDH4A1, ASS1, CRYAB, CDK2, ELAVL1, VTN, HIF1A, HSPA4, DPP3, FLT1, SHC1, HSPA9, MDM2, SH3GL2, VCAM1, GCLC, PLOD1, CUL1, PGF, MED4, PLAU, EIF6, CCL22, NEDD4, DPP4, KAT2A, CLEC10A
Column: pone.0095893.s006.doc-0-Gene_Symbol
Caption: applied network propagation to identify a sub network of top 100 genes (listed as **Table S2**)  List of top 100 genes in an interactome map, identified as novel candidate genes/proteins by multiple-omic analysis which tend to interact densely with the previously identified drivers of M1-M2 transition. This represents an iterative process; when new components are validated they are added to the interactome query.(DOC)  Click here for additional data file

Paper: PMC4000195
